Paper: PMC7546880
Source: Rummagene, which extracts columns of genes from supplementary tables. Genes are given as human symbols even where the study used another organism, and not in the table's order.

Column: fgene-11-564301.nxml--Gene_ID
Caption: circRNAs, except neural cell adhesion molecule 1 (NCAM1) and AC067956.1, exhibited miRNA binding potential (**Table 2**)  miRNA binding capacity to DE circRNAsCAMSAP1NMD3BNIP3LFBXL4TLL1AC067956.1RPS6KC1NCAM1HOMER1
Genes (8): BNIP3L, CAMSAP1, FBXL4, HOMER1, NCAM1, NMD3, RPS6KC1, TLL1
